Paper: PMC6144162
Gene lists read by software from the paper's tables and supplementary files (Rummagene). Names were converted to human gene symbols, whatever the organism studied; row order is not kept.

Column: CAM4-7-4542.nxml--Gene
Caption: Whole‐genome shallow sequencing also enabled the detection of focal aberrations, defined as <**3**  Selection of specific focal copy number alterations and high level amplifications and deletions (<3 Mb)TP63−EGFRHIF1AJAG1CD44CCND1BCL2METDSC/DSGPTPRD (del)RBFOX1 (del)RBFOX3 (del)
Genes (8): CCND1, BCL2, JAG1, TP63, MET, CD44, EGFR, HIF1A
